Source: Rummagene, which extracts columns of genes from supplementary tables. Genes are given as human symbols even where the study used another organism, and not in the table's order.

Genes (11): STING1, IKBKG, IFIH1, TBK1, MAVS, TRAF6, TRAF3, TRIM25, IRF3, TICAM1, IRF7
Column: EJI-47-1414.nxml--Signaling_protein

Paper: PMC7163624
